Paper: PMC8625645
Source: Rummagene, which extracts columns of genes from supplementary tables. Genes are given as human symbols even where the study used another organism, and not in the table's order.

Column: cells-10-03137.nxml--Coactivator
Caption: cell lines, and most evidence has been obtained in hepatocarcinoma cells (i.e., HepG2 cells) (**Table 1**)  Factors modifying the interaction PXR–coactivatorSRC1SRC2SRC3PGC1αp300NCoA6HNF4αMTBPRIP140DRIP205FOXO1
Genes (6): FOXO1, NRIP1, MTBP, EP300, NCOA3, MED1
